Gene lists read by software from the paper's tables and supplementary files (Rummagene). Names were converted to human gene symbols, whatever the organism studied; row order is not kept.

Genes (77): BCAS1 BST2 ICA1 VDR SOD2 CEMIP2 HOXB5 BIRC3 IFIT2 A2M OAS2 ICAM1 POU4F1 AHR SF1 FGF18 POU2F2 KCNK6 FGF1 SOCS3 PDCD4 SPATA13 PLK2 HSD11B1 IRS2 ACOX2 PDGFRA IGFBP2 ALOX5 DLX2 CCN2 VEPH1 NLRP12 HLA-F RGS1 GALNT4 PDF VIP HOXC6 IFIT3 ZBTB20 APBB1IP BMP6 ST8SIA1 HTATIP2 RUNX2 WNT11 CDK6 F3 ITGAL LMO4 APOL3 PDGFC MDFIC IGFBP3 COL1A2 CCL5 JDP2 CSF2RA CRTC3 PDZK1 PDGFRB CD48 IFNG BHLHE41 MMP12 HSPA8 SLC8A1 SYTL2 ABCA1 TFAP2B MLH1 IL18 ELF3 MEF2C COBL SERPINB9
Column: pone.0006459.s010.xls-Experiments-Unnamed_2
Caption: circles adjacent to network object icons represent fold intensity change with values given in **supporting file S3**  Best fit transcriptional network statistics.(0.21 MB XLS)  Click here for additional data file

Paper: PMC2714081
